Paper: PMC6865134
Source: Rummagene, which extracts columns of genes from supplementary tables. Genes are given as human symbols even where the study used another organism, and not in the table's order.

Column: ol-18-06-5831.nxml--Gene
Caption: factor 6 (ARF6), integrin subunit beta 3 (ITGB3) and intercellular adhesion molecule 4 (ICAM4) (**Table VI**)  A panel of nine differentially methylated genes predictive of prognosisC20orf56BTG2C13orf16DNASE1L1ZDHHC3FHDC1ARF6ITGB3ICAM4
Genes (8): TEX29, ARF6, BTG2, ZDHHC3, ITGB3, FHDC1, ICAM4, DNASE1L1
